Paper: PMC9934665
Gene lists read by software from the paper's tables and supplementary files (Rummagene). Names were converted to human gene symbols, whatever the organism studied; row order is not kept.

Column: nihpp-2023.02.12.527706v1.nxml--Antibody
Caption: Lin cocktailcKitSCACD41CD48CD34CD150CD13CD105
Genes (5): SLAMF1, ANPEP, ITGA2B, CD48, CD34
